Paper: PMC10928082
Source: Rummagene, which extracts columns of genes from supplementary tables. Genes are given as human symbols even where the study used another organism, and not in the table's order.

Column: 41598_2024_55438_MOESM5_ESM.csv--gene_symbol; 41598_2024_55438_MOESM5_ESM.csv--HGNC_identifier
Genes (46): COL5A2 PPP2R1B COL4A1 COL4A2 KRT18 MMP8 ADAMTS1 MMP2 COL3A1 BGN LOXL1 ITGB2 ADAMTS2 VIM COL15A1 CTSS ID2 PDGFRA COL6A1 MMP1 RHOA CDH1 LAMA2 ENG ID1 FGFR2 MGP TIMP3 MMP3 BMP2 SPARC LOX MMP9 COL1A1 SPP1 MMP14 CTSB COL5A1 ELN DPT COL6A3 MFAP5 FN1 COL1A2 TIMP1 SPARCL1

Column: 41598_2024_55438_MOESM6_ESM.csv--COL3A1
Genes (18): P3H1 TGFBR1 COL9A2 ITGA3 TNC RAC1 TRAPPC4 F11R COL9A3 ITGA2B COL4A5 ANGPTL3 TNF MLXIP ITGAL CCL4 MMP25 TLL1

Column: 41598_2024_55438_MOESM6_ESM.csv--COL5A2
Genes (21): TNFRSF11A VEGFA LOXL4 COL11A2 ITGA3 MMP2 TIMP2 ACTN1 COL23A1 ITGA9 MMP23B PXN CCL5 LAMC3 C3 NOS2 DCN MAP3K11 COL9A2 LEFTY2 COL4A4

Column: 41598_2024_55438_MOESM6_ESM.csv--COL5A1
Genes (22): COL4A4 LTBP1 ITGA2B SMAD2 COL23A1 CRTAP MMP14 LAMB1 ITGA5 IBSP ITGB1 CAPN1 CCL8 COL5A3 TLL2 CCN1 ITGAV MMP2 COL11A1 NDUFA1 LAMA3 COL6A3

Column: 41598_2024_55438_MOESM6_ESM.csv--FBN1
Genes (23): TGFBR1 L1CAM COL8A2 IGSF8 CMA1 PCOLCE TCF20 LAMC2 COL11A1 NDUFA2 P4HA2 COL17A1 MAPK1 CD44 TGFBI TGFBR2 CCL7 PIK3R1 MMP25 MUSK LAMA3 ITGB5 ADAM8

Column: 41598_2024_55438_MOESM6_ESM.csv--COL1A1
Genes (24): VEGFA TGFBR2 COL5A1 DCN COL1A2 SDCBP LAMC2 SMAD3 ITGA2B TIMP2 FCGR2A COL5A3 MMP15 LAMA1 MMP11 IBSP VCAN ITGA6 COL1A1 COL17A1 NDUFA3 MIA3 COL11A1 CCL13

Column: 41598_2024_55438_MOESM6_ESM.csv--FN1
Genes (24): THY1 TGFB1 CTSG ACTN1 SP7 COL11A1 TNF MMP16 LOX CDH1 TLL1 COL4A4 CCL11 CAPN1 TNC P4HA2 FN1 COL5A2 PRKACA SMAD4 CCN1 BCAR1 COX6B1 COL17A1

Column: 41598_2024_55438_MOESM6_ESM.csv--COL6A3
Genes (22): CAV2 COL17A1 IL19 COL1A1 COL5A3 ITGAD COL19A1 MMP24 CDH1 ITGA7 TGFBR3 MMP9 NTN4 MET COL9A2 LOXL3 CD44 TGFB1 MBTPS2 SRC TNC COL4A6

Column: 41598_2024_55438_MOESM6_ESM.csv--SERPINE1
Genes (23): P4HA2 COL5A3 MAPK3 LAMA3 COL4A4 ITGA9 COL9A2 SRC VTN FOS CD81 FGG MMP17 SERPINH1 IBSP MAPK14 TGFB1 COL13A1 TIMP1 COL16A1 MLXIPL PLAUR LOXL1

Column: 41598_2024_55438_MOESM6_ESM.csv--COL1A2
Genes (25): KNG1 NID1 MAPK1 ITGA6 ITGA8 GREM1 CCL3 MMP15 RHOA EP300 MMP2 COL23A1 MUSK LAMA4 COL19A1 MMP19 COL5A3 PXDN COL4A4 NDUFS8 COL9A3 IFITM5 F13A1 FN1 ELN

Column: 41598_2024_55438_MOESM6_ESM.csv--COL4A1
Genes (23): VTN COL4A1 LOXL2 COL20A1 COL1A2 COL9A3 MAPK3 TIMP2 VEGFD BMPR1A PLOD1 SMAD5 COL4A4 CCL2 COL23A1 COX6A1 ITGB5 MMP8 COL5A3 ICAM3 ICAM1 SDC1 CDKN1B

Column: 41598_2024_55438_MOESM6_ESM.csv--COL4A2
Genes (25): MAPK8 COL19A1 TGFBI LTA TGFB1 ITGA8 TLL2 LAMA3 COL4A2 SDC4 COL16A1 SDC1 COL1A1 MMP11 CASP3 VEGFC MFAP3 EDIL3 BCL2L11 COL4A4 PLG ITGB2 LAMB1 COL11A2 TIMP1

Column: 41598_2024_55438_MOESM6_ESM.csv--VCAN
Genes (25): PLOD1 LOXL4 MMP9 PPIB TLL1 LAMC2 COL7A1 PLAU LOX ITGB5 F11R COL12A1 NDUFV2 CCL3L1 SMAD6 COL5A1 HSP90AA1 ADAMTS2 FGB ITGA6 TIMP4 MMP24 NF1 KCNJ15 COL5A3

Column: 41598_2024_55438_MOESM6_ESM.csv--IGFBP3
Genes (24): IBSP MMP15 LAMB1 FZD1 COL9A1 PCOLCE MMP1 LOXL1 P3H2 CTSV NDUFA11 FGA COL11A1 ITGB4 COL16A1 SDC2 CBL MMP25 TNC COL1A2 CCL18 PDGFB COL4A4 VCAN

Column: 41598_2024_55438_MOESM6_ESM.csv--TGFBI
Genes (24): LAMA1 CDH1 TSLP COL7A1 TIMP3 PDGFB BMPR2 FAS THBS1 ITGB5 TGFB1 PI4KB SAT1 COL9A3 LRP6 ITGAX COL17A1 BMP1 MMP7 SMAD7 ADAMTS2 COL11A1 COL4A1 COL1A1

Column: 41598_2024_55438_MOESM6_ESM.csv--SPARC
Genes (25): TGFB2 CCL17 COL10A1 TGFB1 MMP13 MAPK9 ITGAE TNC CD40LG ITGB1 COL12A1 MMP27 LRP5 TLL2 SDCBP CAPN6 COL5A1 FASLG PXN SMAD9 ITGAV P3H2 FBN1 COL1A2 COL4A3

Column: 41598_2024_55438_MOESM6_ESM.csv--LUM
Genes (25): COL20A1 MMP11 COL16A1 JAK1 COL2A1 CCL20 FURIN ICAM4 LAMA1 LOXL2 COL9A1 RACK1 COL9A2 COL4A1 COL7A1 PDGFRB COL5A3 TGFBR2 UQCRQ PLOD1 COL1A1 ITGA6 PAOX FGF2 COL21A1

Column: 41598_2024_55438_MOESM6_ESM.csv--LAMC1
Genes (26): VTN COL9A3 EZR COL7A1 GP1BA COL4A5 FGB COL5A1 LTBP1 COL16A1 FN1 P4HA1 ICAM1 CDC42 HPSE LOX BMP1 PCOLCE TGFB1 LAMA4 CTSK PSEN1 MMP12 CASK CTNNB1 CCL19

Column: 41598_2024_55438_MOESM6_ESM.csv--LOX
Genes (25): ELN MMP3 COL7A1 LAMA4 INS PRKCD TLL2 ITGAM COL5A2 SPP1 COL4A4 CCL21 COL4A2 LAMA1 COL4A6 ITGB1 PTPRS PLOD2 FOXH1 MMP20 CTSD PTK2B PLOD3 FN1 ITGA6

Column: 41598_2024_55438_MOESM6_ESM.csv--LAMC2
Genes (23): ITGA5 COL19A1 FN1 MMP9 COMP TNFRSF13B COL4A3 TGM2 CCL23 SERPINF1 COL8A2 PRKCA COL9A3 NDUFA12 COL2A1 LOXL3 MMP16 PPIB FGG MMP13 MMP8 LAMC3 COL1A1

Column: 41598_2024_55438_MOESM6_ESM.csv--CCN2
Genes (23): COL4A3 SERPINE1 COL10A1 COL6A2 COL23A1 SDC3 THBS1 ICAM3 ADAM2 MMP19 COL20A1 TNFSF11 NDUFS2 P3H3 CCL22 COL6A1 MMP21 SPHK1 MADCAM1 MMP14 SDC1 LAMA3 COL16A1

Column: 41598_2024_55438_MOESM6_ESM.csv--TAGLN
Genes (24): TTR CCL16 ITGB3 MMP2 MAPK3 PROC COL12A1 P4HB KLKB1 CCL2 TGFBR2 COL6A2 LAMA3 BSG COL10A1 ITGA2 CASK COL16A1 ICAM4 ASPN LOXL1 PCOLCE THBS2 ADAM12

Column: 41598_2024_55438_MOESM6_ESM.csv--COL7A1
Genes (24): COL5A1 COL10A1 LAMB1 COL9A1 MMP10 VCAM1 LAMC2 COL12A1 MMP28 PLAUR CREB3L1 IL36G COL8A1 COL1A2 RAC1 PXDN BID RASA1 ITGB3 F10 COL1A1 PLOD3 ICAM5 ITGB6

Column: 41598_2024_55438_MOESM6_ESM.csv--LOXL2
Genes (24): TNFRSF11B COL2A1 PRKACA KLK2 MMP26 SPP1 COMP COL10A1 COL8A1 COL7A1 VCAM1 VTN COL1A1 COL4A2 CSF2RA CCL15 SDC4 COL26A1 TGIF1 CMA1 COL3A1 COL5A1 COL11A1 NDUFS3

Column: 41598_2024_55438_MOESM6_ESM.csv--COL6A2
Genes (23): CTRB1 SDC2 ITGB8 MMP1 ITGB4 COL5A1 COL4A5 ADAM15 MBTPS1 P3H1 CAPN3 NDUFV1 CTSL COL6A3 COL1A1 CCL14 JAM3 CASK COL9A1 P3H3 FKBP1A COL17A1 CSF2

Column: 41598_2024_55438_MOESM6_ESM.csv--ITGAV
Genes (23): ACTN1 LOXL2 ICAM2 LEF1 PLAT P4HA1 MMP2 CSF2 TRAPPC4 PTPN11 IL20 COL1A2 COL5A1 LAMA4 WNT1 COL12A1 COL9A3 ITGA10 ITGA2 NDUFS4 MMP7 LAMA5 CTRB2

Column: 41598_2024_55438_MOESM6_ESM.csv--THBS2
Genes (22): COL3A1 ITGB1 ICAM2 TMEM38B TPSAB1 COL1A1 CREBBP LAMC1 MMP3 COL5A2 ITGB4 COL4A2 SPARC EBI3 COL10A1 COL9A1 TLL2 MMP20 COL4A5 COL2A1 P4HA2 NDUFS5

Column: 41598_2024_55438_MOESM6_ESM.csv--COL16A1
Genes (22): MMP7 COL18A1 COL21A1 COL3A1 LAMA2 COL4A3 FST VTN CTSL KNG1 TGFBI ITPR1 MMP13 PLAU ITGB6 COL4A2 LOX MMP11 ITGB3 NDUFS6 NTN4 CXCL11

Column: 41598_2024_55438_MOESM6_ESM.csv--NNMT
Genes (22): SPOCK3 EPHB2 COX6A2 TLN1 VWF COLGALT1 MMP8 LAMC1 SPON2 P3H2 CTSV ICAM3 FN1 COL4A4 CTSG COL22A1 ZNF423 COL7A1 TNC CXCL6 ADAM10 COL5A2

Column: 41598_2024_55438_MOESM6_ESM.csv--TPM1
Genes (21): TNR COL14A1 MMP9 LOXL3 MMP1 COL2A1 IRS2 JUN ITGAL MMP7 SPP1 COL5A1 CAPN6 LOX XCL1 COL24A1 DDR1 MAPK8 PECAM1 COL9A1 MFGE8

Column: 41598_2024_55438_MOESM6_ESM.csv--CDH2
Genes (21): COL7A1 TIMP1 PLAUR COL18A1 FURIN COL8A2 MMP10 COL4A2 ELANE COX8A CXCL8 NFKB1 P3H1 CXCL5 BSG FKBP10 FBLN1 MMP20 THBS1 COL13A1 TGFB3

Column: 41598_2024_55438_MOESM6_ESM.csv--MMP2
Genes (20): P4HA1 ITGA8 COL6A5 MMP13 ADAMTS14 TGFB1 VTN BMP1 MMP17 COL10A1 LAMC1 ITGAV COL6A1 BAMBI CX3CL1 MMP15 HRAS TNN ITGB6 COX7C

Column: 41598_2024_55438_MOESM6_ESM.csv--COL11A1
Genes (18): CAPN15 LOXL4 PLAU FMOD COL2A1 SPP1 COL18A1 COL6A2 ADAMTS2 COL8A1 PRSS1 BAX FGF2 ITCH COL10A1 ITGA4 CEACAM1 EPO

Column: 41598_2024_55438_MOESM6_ESM.csv--THBS1
Genes (19): COL6A1 ADIPOR1 CTSK COL4A1 VAV3 COL5A3 FN1 COL2A1 COL1A1 PRSS2 COL21A1 SKIL COL4A3 CCL5 MATN4 CCL25 COLGALT1 KDR EPB41

Column: 41598_2024_55438_MOESM6_ESM.csv--FAP
Genes (16): SKI HSPG2 COL8A1 COL6A2 VCAM1 COL14A1 ITGAV COL6A1 COX7B PSEN1 SPP1 AREG MMP9 LOXL1 COL12A1 NCAN

Column: 41598_2024_55438_MOESM6_ESM.csv--BGN
Genes (16): IFNK COL5A1 COLGALT1 COL4A5 RPS6KB1 STAT1 COX7A2 MMP3 CASK COL10A1 COL8A1 COL6A2 COL9A1 COL4A4 CD14 COL4A1

Column: 41598_2024_55438_MOESM6_ESM.csv--SERPINH1
Genes (16): ADAM17 COX7A1 COL19A1 COL6A2 KDR ITGB1 LAMA5 COL8A1 EDIL3 PXDN SERPINH1 CD47 COL7A1 COL25A1 IL17C COL3A1

Column: 41598_2024_55438_MOESM6_ESM.csv--FSTL1
Genes (16): THBS1 COL27A1 MMP14 MMP3 COL11A1 COL5A1 P4HA3 MATN3 HMGB1 ITGB5 COX6C CCL24 FN1 PRKCA STAT3 MMP7

Column: 41598_2024_55438_MOESM6_ESM.csv--POSTN
Genes (17): NID1 COX7B2 DST COL13A1 BCAN COL4A2 HRAS ITGA11 FGA PLOD1 COL15A1 IL22 COL26A1 CSF1R SDC3 ITGB4 PLOD2

Column: 41598_2024_55438_MOESM6_ESM.csv--THY1
Genes (17): COL6A3 DDR2 NOG CTSD ADAMTS3 THY1 LOXL2 COL1A2 ITGAE UQCR10 CTSS COL4A5 COL4A6 LRP4 ITGA7 COL6A1 CXCL12

Column: 41598_2024_55438_MOESM6_ESM.csv--SPP1
Genes (15): COL4A2 COL26A1 COXFA4 LAMC2 THBS1 COL6A3 COL16A1 LEFTY1 COL11A2 COL1A2 MMP8 LAMA5 ROCK1 ITGA2 IL1A

Column: 41598_2024_55438_MOESM6_ESM.csv--TNC
Genes (16): COL5A2 CTSB CTF1 COL9A1 BMP4 CTSL ITGA7 COL6A3 COL1A2 NDUFV3 SPP1 CEACAM6 SDC4 PIK3C2A LAMA3 ITGA11

Column: 41598_2024_55438_MOESM6_ESM.csv--TFPI2
Genes (16): HGF MMP10 COL3A1 CTSV IFNG LAMC1 IL31 PLG CTSB PVR NDUFA5 ADAMTS2 PCOLCE2 COL15A1 ITGAV CSPG4

Column: 41598_2024_55438_MOESM6_ESM.csv--NID2
Genes (17): COL1A2 COL3A1 IL17B FGA COL6A6 SDC1 COL4A3 COL9A2 MMP19 MMP7 MMP2 IRS1 EGF INSR BMP1 COL2A1 ITGAV

Column: 41598_2024_55438_MOESM6_ESM.csv--ITGB5
Genes (16): PPIB COL3A1 MAP3K5 PI4KA LIF NID2 COL10A1 CXCL16 COL6A1 COL2A1 SDC2 COL1A1 COL28A1 ADAM9 LUM MMP20

Column: 41598_2024_55438_MOESM6_ESM.csv--MMP3
Genes (14): LAMB3 LTBP4 LUM BMP1 MMP13 MMP24 LAMB2 COL17A1 TRAF2 ITGB7 TNF COL4A3 ZEB2 VTN

Column: 41598_2024_55438_MOESM6_ESM.csv--VIM
Genes (14): COL4A6 CXCL14 LOXL4 SMAD1 COL8A2 FBN1 ICAM1 COL3A1 PRKAA1 CAPNS1 ITGAX COL9A2 COL24A1 DAG1

Column: 41598_2024_55438_MOESM6_ESM.csv--LOXL1
Genes (13): COL6A1 COL8A2 SERPINE1 ADAMTS14 P3H2 PIK3CA COL6A5 RXRA NRXN1 COL5A1 MDK COL4A3 IFNA5

Column: 41598_2024_55438_MOESM6_ESM.csv--FBLN5
Genes (13): COL6A2 SMAD2 COL6A5 COL4A1 COL2A1 PHYKPL FN1 LAMB1 LAMA5 IL3 COL22A1 PRKAA2 AKT1

Column: 41598_2024_55438_MOESM6_ESM.csv--COL12A1
Genes (14): CRTAP COL4A1 APP CD151 CAPN7 ITGA6 SMAD3 PRKAB1 ITGA1 COL4A5 COL18A1 IFNA4 COL6A1 HSPG2

Column: 41598_2024_55438_MOESM6_ESM.csv--ELN
Genes (14): COL6A2 COL24A1 PLEC SMAD4 CMA1 ITGA10 BCAN AGRN PTK2 VEGFA PRKAB2 HSPG2 IFNA2 TMPRSS6

Column: 41598_2024_55438_MOESM6_ESM.csv--CDH11
Genes (12): COL4A1 COL18A1 COL8A2 COL4A2 ITGA9 COL17A1 LAMA2 ITGAV IL38 CAPN3 COL8A1 ENG

Column: 41598_2024_55438_MOESM6_ESM.csv--COMP
Genes (14): COL4A1 COL8A1 SERPINH1 HAPLN1 WNT1 COL4A6 PKLR ADAMTS8 TRAPPC4 COL9A3 COL14A1 COL6A5 COL7A1 IFNA1

Column: 41598_2024_55438_MOESM6_ESM.csv--SPOCK1
Genes (14): COL18A1 COL4A5 IL17D NCAM1 LAMB3 LAMA5 COL14A1 TGFB2 ITGB1 P4HA3 PRKAG2 CTSL COL1A1 ZFYVE9

Column: 41598_2024_55438_MOESM6_ESM.csv--BMP1
Genes (14): TLL2 IGF1R COL25A1 P4HB ITGB1 COL4A5 PDGFA JAM2 NDUFS7 CAPN9 TFE3 IL2 FGB MMP3

Column: 41598_2024_55438_MOESM6_ESM.csv--IL32
Genes (14): CASP8 IL1RN ITGAD DSPP MADCAM1 COL6A3 MMP1 DST RUNX2 COL27A1 COL4A6 NDUFB11 COL4A1 LAMC1

Column: 41598_2024_55438_MOESM6_ESM.csv--LAMA3
Genes (14): TGM2 COX5A PLOD2 CTSV MMP11 COL13A1 COL9A3 IL23A LAMB3 DMD COL14A1 F11R INHBA DMP1

Column: 41598_2024_55438_MOESM6_ESM.csv--TIMP1
Genes (14): COL4A5 RUNX3 PIK3R1 ITGB2 PDGFB ADAMTS3 ACAN COL4A6 CAPN11 IL1B ELANE COL11A2 COL6A2 F13A1

Column: 41598_2024_55438_MOESM6_ESM.csv--QSOX1
Genes (14): ITGA5 IL26 CTSG COL4A6 MAPK9 MMP7 ITGA2 PIK3R2 COL5A2 MATN1 COL25A1 COL11A2 COL26A1 RHOA

Column: 41598_2024_55438_MOESM6_ESM.csv--TIMP3
Genes (13): COL6A3 PRKAG1 MMP9 VEGFA MMP20 CTSS COL5A2 COL11A2 ITGB3 COL27A1 LAMB2 VCAM1 CCL27

Column: 41598_2024_55438_MOESM6_ESM.csv--VCAM1
Genes (11): RELA COL6A3 COL5A2 COL13A1 ITGA2 SPP1 COL15A1 JAM2 PF4 BMP7 MMP13

Column: 41598_2024_55438_MOESM6_ESM.csv--CCN1
Genes (12): COL1A2 SDHA COL9A1 COL20A1 COL6A6 COL15A1 ITGA2 PF4V1 ADAM10 COL4A6 FGG PCOLCE2

Column: 41598_2024_55438_MOESM6_ESM.csv--EDIL3
Genes (10): PPBP LAMA1 COLGALT2 COL6A6 FBN2 TNXB COL4A6 ITGA6 IL1A COL1A2

Column: 41598_2024_55438_MOESM6_ESM.csv--CALD1
Genes (10): JAM3 COL11A2 TIMP1 COL3A1 COL2A1 MMP12 CTSB TNFSF13 F11R IKBKB

Column: 41598_2024_55438_MOESM6_ESM.csv--MAGEE1
Genes (11): COL4A3 TNC COL5A2 FBN1 BCAR1 FURIN PPIB ADIPOQ PRSS2 IL7 MMP15

Column: 41598_2024_55438_MOESM6_ESM.csv--FBLN1
Genes (10): COL3A1 LAMB2 ITGA8 CAPN15 CSF1 COL15A1 BMP1 PIK3CA ADAMTS18 IFNA21

Column: 41598_2024_55438_MOESM6_ESM.csv--SGCB
Genes (10): COL4A3 COL6A6 COL3A1 PIK3CB COL6A1 COL6A5 TGFB1 COL14A1 IFNA17 NPNT

Column: 41598_2024_55438_MOESM6_ESM.csv--ECM1
Genes (9): IL36RN DAG1 COL6A2 ICAM4 COL28A1 COL4A3 COL3A1 ITGAM PIK3CD

Column: 41598_2024_55438_MOESM6_ESM.csv--LAMA2
Genes (8): FN1 BGN ICAM5 FGG MT-CYB CNTF COL22A1 CAPN10

Column: 41598_2024_55438_MOESM6_ESM.csv--FSTL3
Genes (8): COX6B2 CRTAP ILK IFNA16 PTPRS COL4A1 FBN3 FGA

Column: 41598_2024_55438_MOESM6_ESM.csv--TPM2
Genes (8): IL6 COL24A1 BBC3 KDR FGB HSPG2 COMP COL4A5

Column: 41598_2024_55438_MOESM6_ESM.csv--INHBA
Genes (7): ITGB8 AGRN COX8C COL8A2 IFNA14 CTSK COL12A1

Column: 41598_2024_55438_MOESM6_ESM.csv--DAB2
Genes (8): LAMA2 ADAM15 AKT3 ADGRA2 COL6A5 IFNA13 BSG PCOLCE

Column: 41598_2024_55438_MOESM6_ESM.csv--EMP3
Genes (8): COL8A1 CCL3L3 CD151 COL6A5 COL4A4 COL4A6 SERPINE1 MAPK9

Column: 41598_2024_55438_MOESM6_ESM.csv--BASP1
Genes (8): IL36A COL18A1 PLOD3 COL5A2 MT-CO1 ADAMTS16 VCL PLEC

Column: 41598_2024_55438_MOESM6_ESM.csv--ITGA5
Genes (7): COL4A1 ASPN COL6A6 SCUBE3 MT-CO2 IL15 COL18A1

Column: 41598_2024_55438_MOESM6_ESM.csv--MGP
Genes (7): SH3PXD2A ITGB3 MT-CO3 P4HB CAPN5 IL5 COL4A5

Column: 41598_2024_55438_MOESM6_ESM.csv--VEGFA
Genes (6): IFNA10 COL4A1 AGRN ICAM2 MMP3 IRS1

Column: 41598_2024_55438_MOESM6_ESM.csv--CXCL1
Genes (6): COL14A1 ADAM8 CD47 DDIT3 COL1A1 IFNA8

Column: 41598_2024_55438_MOESM6_ESM.csv--WNT5A
Genes (6): TNF ADAM17 VTN IL4 COL4A5 COL13A1

Column: 41598_2024_55438_MOESM6_ESM.csv--SDC1
Genes (6): PPARA VWF IFNA7 COL25A1 COL4A6 CAST

Column: 41598_2024_55438_MOESM6_ESM.csv--PLOD2
Genes (6): P3H3 COL27A1 ADAMTS1 COL5A2 IL36B SDHC

Column: 41598_2024_55438_MOESM6_ESM.csv--PCOLCE
Genes (6): COL6A6 COL12A1 ADAMTS5 IL37 LAMB3 SOCS3

Column: 41598_2024_55438_MOESM6_ESM.csv--GREM1
Genes (6): ITGA1 MMP16 COL13A1 SDHB IFNA6 COL9A1

Column: 41598_2024_55438_MOESM6_ESM.csv--ITGB1
Genes (6): MMP14 ITGB3 SMAD7 COL4A6 CXCL1 LAMA4

Column: 41598_2024_55438_MOESM6_ESM.csv--COL5A3
Genes (6): ACAN PECAM1 SDHD IL33 LOX COLGALT2

Column: 41598_2024_55438_MOESM6_ESM.csv--RHOB
Genes (5): UQCR11 ADAMTS4 COL11A2 SPARC CCL26

Column: 41598_2024_55438_MOESM6_ESM.csv--HTRA1
Genes (5): COL7A1 COL5A2 IL18 SCUBE1 IL1B

Column: 41598_2024_55438_MOESM6_ESM.csv--FGF2
Genes (5): COL15A1 IL17A CASP3 ITGB6 COL26A1

Column: 41598_2024_55438_MOESM6_ESM.csv--SNTB1
Genes (5): ITGA4 NCSTN LEP NFKB1 COL6A6

Column: 41598_2024_55438_MOESM6_ESM.csv--GADD45A
Genes (5): COL28A1 LOXL3 CAPN2 IL17F LEPR
